Source: Rummagene, which extracts columns of genes from supplementary tables. Genes are given as human symbols even where the study used another organism, and not in the table's order.

Genes (194): ACTR2, ADAM9, ADIPOR1, ADORA3, AFF3, AHCYL1, AIG1, AMD1, APC, ARF3, ARF4, ARL5A, ARL5B, ARL8A, ARMCX3, ARRDC3, ATF6, ATP1B3, ATP6V1C1, AZIN1, BLOC1S1, BNIP2, C6orf62, CALM2, CALU, CCDC47, CD2AP, CD4, CD93, CDC27, CELF1, CHSY1, CISD2, CLEC7A, CLN8, CMIP, COMMD5, COMMD9, CREB3L2, CREBL2, CSDE1, CST3, CYBB, CYCS, CYFIP1, DNAJA1, DNAJB4, DNAJC13, DOCK11, ETF1, EVI5, FAR1, FARP1, FES, FGL2, FKBP4, GDI1, GDI2, GMFB, GNA13, GNAQ, GNB4, GNG10, GNG2, GNPTG, GOLGA4, GPR34, GSTO1, HNRNPU, HPS3, HSBP1, HSP90AA1, HSP90AB1, IFI27, IFIT3, IKBIP, IL2RA, IL6R, IPO7, ISG15, ITGB2, ITM2B, KDELR1, KHSRP, KLHL6, LAMTOR1, LAMTOR2, LAP3, LAPTM5, LIPA, LMNA, LPCAT2, LPP, LYN, M6PR, MAFG, MAN2A1, MAN2B1, MAX, MBNL2, ME2, MEF2C, MOB1B, MRPL23, MS4A6A, MSRB2, MTMR6, MX1, NCOA4, NCSTN, NF1, NPTN, NSL1, NTAN1, OAS1, OAS2, OSBPL1A, PARP14, PCBD1, PDXK, PECAM1, PEPD, PHKB, PLEKHA1, PLEKHM2, PML, POMP, PPP1R10, PPP1R15B, PPT1, PRDM1, PRKAG2, PRNP, PTAFR, PTMS, PUM1, RAB13, RAB1A, RAB32, RANBP2, RB1, REEP3, RHOB, RIT1, RPN1, RPN2, RUFY1, RUFY3, S100A11, SDCBP, SDCCAG8, SESN1, SH3GL1, SIGLEC1, SKIL, SLC25A24, SLC38A7, SLC43A3, SLIRP, SOAT1, SPG21, SPINT2, SPPL2A, SPRED1, SPTLC1, SSR1, ST8SIA4, STAT2, STX7, SUMO3, SYNGR2, TBC1D12, TBC1D4, TGFBR1, TLE3, TLR7, TMEM33, TMX1, TNFSF12, TRA2B, TRIOBP, TSPAN4, TSPYL1, TUBA1A, UBAC1, UBL3, UCP2, USF2, VPS35, YIF1B, YTHDF3, YWHAG, ZFYVE16, ZSWIM6
Column: Table_2.xlsx-Sheet1-id
Caption: significantly up-regulated in the disease group (Figures 2A, B). Detailed information is listed in **Supplementary Table 2**  Click here for additional data file

Genes (673): ABCC9, ACAP1, ACKR1, ACY3, ADAMTS18, ADAMTSL1, ADAP2, ADGRF5, ADGRG2, ADGRL4, ADIRF, ADORA3, ADRA2C, ADRB1, AFAP1L2, AGR2, AHSP, AIF1, AKAP5, ALAS2, ALOX15, ALOX5AP, AMHR2, AOC1, APLNR, APOBEC3A, APOC1, APOD, AQP9, ARAP2, AREG, ARHGEF15, ARMH1, ASB2, ASGR1, ASIC4, ASPM, ASPNAT, ATP2C2, AURKB, AVPR1A, BANK1, BASP1, BATF3, BCL11A, BCL11B, BCL2A1, BCL6B, BCO2, BEX1, BEX3, BGLAP, BGN, BIK, BIRC5, BLK, BMP7, BTLA, C11orf96, C19orf33, C19orf38, C1QA, C1QB, C1QC, C1R, C1S, C1orf54, C2CD4A, C2CD4B, CADPS, CALB2, CALD1, CAPS, CAVIN2, CBFA2T3, CCDC102B, CCDC3, CCL14, CCL21, CCL5, CCN1, CCNA2, CCND2, CD14, CD160, CD163, CD19, CD2, CD247, CD248, CD27, CD300E, CD34, CD38, CD3D, CD3G, CD48, CD6, CD69, CD7, CD79A, CD79B, CD8A, CD8B, CDC20, CDCA2, CDCA3, CDCA8, CDHR1, CDK1, CDK15, CDKN2A, CDKN3, CDO1, CENPA, CFP, CGA, CGB3, CGB8, CHN1, CKAP2L, CKMT1A, CKMT1B, CLCN4, CLDN19, CLEC14A, CLEC2D, CLEC4A, CLEC4C, CLEC4E, CLEC5A, CLEC9A, CMKLR1, CMPK2, CMTM2, CNTN4, COL17A1, COL1A1, COL1A2, COL24A1, COL27A1, COL3A1, COL5A3, COL6A1, COL6A2, CORO1A, CORO6, COTL1, COXFA4L2, CP, CPA3, CPE, CPVL, CPXM1, CRISPLD2, CRTAM, CRYAB, CSF1, CSF3R, CSH2, CSRP2, CST7, CTSE, CTSG, CTSW, CUX2, CXCL14, CXCL8, CXCR2, CXCR4, CXCR6, CYGB, CYP19A1, CYP26A1, CYP46A1, CYYR1, DAPK2, DCN, DEFB1, DEPDC1, DEPTOR, DGAT2, DKK1, DLGAP5, DMKN, DNASE1L3, DUSP2, DUSP9, EFCC1, EGFLAM, EPB42, EPCAM, EPHB1, ERVFRD-1, ERVW-1, ETS1, EVL, F10, F13A1, FAM110D, FAM13C, FAM167B, FAM3B, FASLG, FAT2, FBLN1, FCER1A, FCER2, FCGR2A, FCGR3B, FCMR, FCN1, FCRL6, FCRLA, FFAR2, FGFR2, FHL5, FLT3, FOLH1, FOLR2, FPR1, FRZB, FSTL3, FTL, FXYD2, FXYD3, G0S2, GABRP, GADD45A, GADD45G, GAL3ST4, GAPT, GAS1, GATA5, GATM, GCA, GCSAM, GCSAML, GH2, GIMAP7, GJA4, GJC1, GJC2, GNG4, GNLY, GPM6A, GPNMB, GPR34, GPR78, GPX3, GREM2, GSTA3, GTSE1, GUCY1A2, GUCY1B1, GYPA, GYPB, GZMA, GZMB, GZMH, GZMK, GZMM, H1-5, H2AC14, H2AC16, H3-3B, H3C2, H3C8, HAMP, HAND2, HAP1, HBA1, HBA2, HBE1, HBG1, HBG2, HBQ1, HBZ, HDC, HES6, HEYL, HIGD1B, HJURP, HLA-DOB, HLA-G, HMMR, HOPX, HPGDS, HRH2, HSD11B2, HSD17B1, HSPB6, HSPG2, HTRA4, ID4, IDO1, IFI44L, IFIT1, IFITM1, IFITM2, IGFBP3, IGFBP4, IGFBP5, IGFBP6, IGSF5, IKZF3, IL1B, IL2RB, IL33, IL33R, IL3RA, IL40, IL7R, INSL4, IRX3, ISG15, ISG20, ISLR, ISYNA1, ITGAD, ITGAX, ITGB6, JAML, JCHAIN, KBTBD11, KCNA5, KCNE4, KCNH2, KCNJ8, KCNK12, KCNK17, KCNN3, KIF2C, KIR2DL1, KIR2DL3, KIR2DL4, KIR3DL1, KISS1, KISS1R, KIT, KLHL4, KLRB1, KLRC1, KLRC2, KLRC3, KLRD1, KLRF1, KLRG1, KLRK1, KRT23, KRT5, KRT7, KRT81, KRT86, LAMB3, LAMP5, LBH, LCK, LCN2, LCN6, LEF1, LEFTY2, LEP, LGALS13, LGALS14, LGALS16, LGALS2, LHX6, LILRA4, LILRB2, LILRB5, LIM2, LIMD2, LIME1, LPL, LRATD1, LRRC26, LRRN4CL, LSAMP, LST1, LTB, LUM, LURAP1L, LVRN, LY96, LYZ, MALL, MARCKSL1, MATK, MBNL3, MCEMP1, MEF2C, MEOX1, MGP, MLLT1, MMP12, MMP15, MMP2, MMP28, MMRN2, MNDA, MORC4, MRC1, MS4A1, MS4A2, MS4A4A, MS4A6A, MS4A7, MSR1, MSX2, MT1F, MT1G, MT1H, MT1M, MUC1, MUC16, MUC20, MX1, MXD1, MYCT1, MYL4, MYL9, MYT1, MZB1, NAMPT, NCAM1, NCF4, NCOR2, NCR1, NEK2, NEURL1B, NIBAN3, NKAIN3, NKG7, NMUR1, NNMT, NOG, NOTCH3, NOTUM, NSG1, NTRK1, NUSAP1, OASL, OGN, OLFM2, OMD, OTOA, P2RX1, P2RX5, PADI1, PAGE4, PAIP2B, PAMR1, PAPPA2, PAQR5, PAX5, PAX8, PBK, PCCA, PCDH17, PCLO, PCOLCE, PDE2A, PDGFRA, PDLIM1, PDZK1IP1, PEG10, PEG3, PHEX, PHLDA2, PHOSPHO1, PHYHIPL, PIEZO2, PIR, PITPNM2, PKIB, PKLR, PLA2G10, PLA2G2A, PLK1, PLVAP, PNP, PODN, POU2AF1, PPM1J, PRAM1, PRF1, PRG2, PROK2, PROX1, PSG1, PSG3, PSG4, PSG5, PSG6, PSG8, PSG9, PTGDR, PTGDS, PTGIS, PTGS2, PTPRC, PTPRF, PTPRR, PYHIN1, RAB25, RAB38, RAB42, RAMP1, RAPGEF4, RASSF4, RBP1, RBP4, RBP5, RELN, RETN, RGS13, RGS2, RGS5, RHAG, RHEX, RHOB, RHOJ, RIMKLB, RNASE1, RNASE6, ROBO4, RORB, RPS4Y1, RSAD2, RUNX3, S100A1, S100A12, S100A16, S100A8, S100A9, S100B, SAMD3, SAMD5, SCN3A, SCN3B, SCT, SDS, SELENOM, SELENOP, SELL, SELP, SEMA3A, SEMA3D, SERPINA1, SERPINB2, SERPINF2, SERPING1, SFRP4, SH2D1A, SH2D1B, SHD, SIGLEC1, SIGLEC8, SIT1, SLA, SLC12A8, SLC13A4, SLC15A1, SLC18A2, SLC1A1, SLC1A2, SLC22A11, SLC24A4, SLC25A37, SLC27A2, SLC30A10, SLC34A2, SLC35F3, SLC45A3, SLC6A2, SLCO2B1, SLCO5A1, SLFN13, SLIT3, SLPI, SMAGP, SMIM22, SMPD3, SMTNL2, SNX22, SOD2, SPARC, SPARCL1, SPC25, SPIB, SPINK2, SPINT1, SPOCK1, SPOCK2, SPP1, SPTA1, SPTSSB, SRGAP3, STAB1, STAB2, STK17A, SULF1, SVOPL, SYNGR1, TAGAP, TAGLN, TBX1, TCEAL9, TCF7, TCL1A, TF, TFF3, TFPI2, TGM2, THEMIS, TIE1, TIFAB, TIGIT, TIMP3, TINAGL1, TLR10, TLR7, TLR9, TM4SF18, TMC5, TMEM233, TMEM35A, TNFRSF13B, TNFRSF13C, TNFRSF17, TNFRSF18, TNFRSF4, TNFSF14, TOP2A, TPM2, TPSAB1, TPSB2, TPSD1, TRAT1, TREM1, TREM2, TSPAN1, TSPAN11, TSPAN8, TTN, TUBA1A, TWIST2, TXN, UBE2C, ULK4, UNC5A, VCAN, VGLL1, VNN2, VPREB3, VSIG4, VWA5A, VWF, WDFY4, WFDC1, WFDC2, WNT2, XAF1, XAGE2, XAGE3, XCL1, XCL2, XCR1, ZAP70, ZBP1, ZNF366, ZNF683
Column: Table_1.xlsx-Sheet1-Table_S1_The_top30_marker_genes_of_each_cluster_in_decidua_and_villi_tissue
Caption: cluster 0 and 11 were defined as macrophage cells (23, 25) (Figures 1B, C; **Supplementary Table 1**)  Click here for additional data file

Genes (7): ACTR2, CD2AP, MBNL2, NCSTN, PUM1, RPN2, TBC1D12
Column: fimmu-13-1053819.nxml--Primer_Name; fimmu-13-1053819.nxml--Ensembl_Gene_id
Caption: 3F; The functional annotation of these genes in the NCBI database is shown in **Table 2**  Functional annotation of feature genesENSG00000138071ENSG00000198087ENSG00000139793ENSG00000162736ENSG00000134644ENSG00000118705ENSG00000108239

Paper: PMC9692009
